Paper: PMC6251902
Source: Rummagene, which extracts columns of genes from supplementary tables. Genes are given as human symbols even where the study used another organism, and not in the table's order.

Column: 41405_2018_Article_4.nxml--Gene
Caption: aged between 57 and 76 years were included in this study. A total of 3**2**  Gene regulation PTTM compared to titanium test cylinders (controls) in osteopenic subjectsALPLBGLAPBGNBMP2BMP3BMP4BMP5BMP6GDF10TGFB1TGFB2TGFB3CALCRCD36CDH11*EGFRFGFR1FGFR2FLT1ICAM1TGFBR1TGFBR2VCAM1VDRIGF1RPHEXEGFFGF1FGF2IGF1IGF2PDGFAVEGFAVEGFBITGA1ITGA2ITGA3ITGAMITGB1*COL10A1COL14A1COL15A1COL1A1COL1A2COL2A1COL3A1*COL5A1COMPSOX9BMP1MMP10MMP2MMP8MMP9NFKB1RUNX2SMAD1SMAD2SMAD3SMAD4TWIST1CTSKFN1SERPINH1
Genes (60): ALPL, BGLAP, BGN, BMP1, BMP2, BMP3, BMP4, BMP5, BMP6, CALCR, CD36, COL10A1, COL14A1, COL15A1, COL1A1, COL1A2, COL2A1, COL5A1, COMP, CTSK, EGF, EGFR, FGF1, FGF2, FGFR1, FGFR2, FLT1, GDF10, ICAM1, IGF1, IGF1R, IGF2, ITGA1, ITGA2, ITGA3, ITGAM, MMP10, MMP2, MMP8, MMP9, NFKB1, PDGFA, PHEX, RUNX2, SERPINH1, SMAD1, SMAD2, SMAD3, SMAD4, SOX9, TGFB1, TGFB2, TGFB3, TGFBR1, TGFBR2, TWIST1, VCAM1, VDR, VEGFA, VEGFB
